Source: Rummagene, which extracts columns of genes from supplementary tables. Genes are given as human symbols even where the study used another organism, and not in the table's order.

Genes (6): ADIPOQ RGS7 SLC2A2 NMB HNF1A IGF1R
Column: 13679_2013_Article_86.nxml--Gene
Caption: C loci of the HLA system and various body fatness and fat distribution traits [2**3**]  Best evidence of linkage with obesity-related traits derived from genome-wide linkage studies undertaken in the Quebec Family StudyRGS7IGF1RHNF1ADIPOQNMBGLUT2

Paper: PMC3920031
